Paper: PMC4388713 (part 1 of 2)
Gene lists read by software from the paper's tables and supplementary files (Rummagene). Names were converted to human gene symbols, whatever the organism studied; row order is not kept.

Column: pone.0122946.pdf-0-Unnamed_0
Genes (14): SUV39H1 IFI27 TM4SF1 GPR183 GRK2 PPM1G PPP2R1A RRAS GTF2F2 PRKCZ FOSL2 CFL1 FASTK PTPA

Column: pone.0122946.s008.xlsx-alle-HUGO; pone.0122946.s005.xlsx-Einzelwerte-HUGO; pone.0122946.s004.xlsx-Einzelwerte-HUGO
Caption: Data set on the SUIT2 metastasis model.(XLSX)  Click here for additional data file
Genes (599): HOXA4 TNC SIM2 PPP1CA MYBL2 IER3 HOXD3 FYN PPP2CA CDC14B DAPK1 YBX1 PPP2R5A SERPINB2 KRT18 CEACAM6 PTPN6 ARAF NFATC1 SOD1 CXCL2 GABRP TUBB CCNC REG4 ATF1 PTPRG MSH2 PDK1 RNPEPL1 EGR2 TFDP2 E2F4 KLF6 TCEA1 ATP5MC1 GSK3A CFL1 FBP1 EIF1 TNFRSF10B IMPA2 HSPA4 MYCN IMPA1 GATA2 NDRG2 OGFRL1 TMBIM6 ZNF354A MON1B FURIN RB1 IDI1 ZNF136 HLA-C FOS DNAJB9 STC1 DDIT3 CYB561 HLTF DUSP3 MSX1 ZNF140 MAX PPFIA1 DUSP9 LASP1 SMC1A GTF2F1 HNF4A NR4A2 CD99 EGR1 TFDP1 STK11IP ETV1 EIF5 TNFAIP3 RORA NQO1 ZBTB17 RPS4X CDH1 FOSB TAF4 RAC1 ZNF41 NEBL ZC3H15 PPP1R2 GTF2E2 ALPI MAP2K6 PDLIM5 RPA1 PDGFRA FOXF2 EIF6 DUSP2 PTPRU CDH2 CDK5 PABPC1 POU2F2 ESM1 FUS MED27 S100A16 MLST8 PMEPA1 COL3A1 HOXA1 SYNGR2 PTPN23 SULT1A1 SUPT4H1 CDX1 ETS2 SPIB HMCES MYT1 FOSL2 NHLH1 ZNF226 UBE2H CEBPG GEM MYNN HOXC11 ERCC3 ITGB5 ATF4 ATM EIF4A2 CNN1 SEPTIN2 PTPRE PPP5C MAP2K3 GTF2I TUBA1B SPINT2 JUN FOXD1 ERV3-1 MYO10 STAT5B RAD23A ATF3 GCH1 FOXG1 NELFCD NR5A2 CDK4 RAP1B FKBP10 PRRX1 PPP6C SERPIND1 PICALM PLPP2 PITPNM2 PTPN7 NFYA FBN1 HSPG2 MAPK14 CREB1 TIMP3 PEX19 HHEX PTP4A3 ATF7 NAIP PTPRJ INPPL1 PTP4A1 NT5E ZNF208 AQP3 CXCL12 HNRNPC H2AC18 PPFIA2 FEN1 RFC4 ULK2 ENC1 KIF11 CCN1 CCNG2 ZNF141 PAX5 EDN1 HSF2 PTPRO MPPED1 PPP3CA INSIG1 PPP1R12B MAPK9 SERPINH1 MUC3A NFX1 KAT6A TMEM181 EEF1G ABI2 MAPK8 PTPN14 PAK1 CLK2 HSPB1 INPP5D MRE11 CDK9 FCGR2B PTGS2 DUSP8 RBL2 PTPRN2 CAPN2 TMEM184B PTPRZ1 PIGC GRB10 SEC63 UBB TFE3 NR4A3 PPFIA3 NFE2L1 IRF9 MAPK10 TBP HIVEP2 H1-0 AARS1 ANXA5 FOXJ1 CDC42 GATA6 NCSTN ZNF33A TAF5L CUL1 GTF2H3 PPP3CC PTPN21 ZFX INPP4B SREBF1 MPZ STAT4 SNAI2 HGF BATF PAX8 PTPRD SIX1 TCF12 ITGA6 PPP2R1A ROCK2 UAP1 SRC NFE2 MAPK7 RRM2 PTPA RBBP4 CDC27 ARL6IP1 ZNF22 CCNB1 MID1 KLK6 DTNA PPP4C TRIM28 EVPL SMN1 KRT19 THBD MAPK11 KLF1 CGRRF1 CDK7 CCNE1 GTF2H1 ITGB1 PPP1R3A SGK1 PKM PTPN13 PPP1R7 SQLE INPP1 KRT17 ZNF184 NUSAP1 HNRNPF ZNF92 PLK1 ACP5 SLC37A4 PTPRM TIMP2 ACP3 SERINC2 ZNF117 NR2E1 PPP1R1A TCF21 HMGN2 CLDN4 SNX17 RRM1 PSMB7 TF CDK2 ZNF138 ZNF146 ALPG ZNF207 PTPN4 POU5F1 SKAP2 PPP1CC ANXA10 TNK1 MAF POU2AF1 ACTN4 LRRFIP1 PTPRK PPM1G VIM PPP2R2A BRCA1 PTP4A2 CDKN1C CNOT12 POLDIP2 CCNL1 ARHGEF12 SERPINE2 SP1 PTPRS MTOR ZRANB1 PTPN11 LBR FADS2 DTX4 GAS1 ACP1 GTF2F2 PPP2R3A IL6 TACC1 NFYB MAPK12 PTPRC PBX3 ASNS CDK8 GTF2B PPEF1 GATA4 LARP4B PLAU NET1 PBX1 DUSP1 ZMYND8 CDC25A POU2F1 PPP2R5E BRAF PPP3CB G6PC1 TGFBR3 RPL5 RND3 FGF7 CDK16 GANAB IL1B UBTF IFRD2 TCF4 TSN ZNF85 CHUK DUSP11 MITF ZBTB22 TP53 CTDP1 STAT2 JUNB PTPRA CCNA2 PPARG TLX1 TAF11 ID3 IFI16 PPP1R10 SEPTIN7 MAF1 RNPEP FLI1 PLPP3 ACP6 KPNA2 CBFB CDC37 ERBB2 CDKN3 DPF2 RBM12 SEPTIN5 IGFBP1 PLPP1 PPP1R8 MDM4 PPM1A AKT1 PTEN CDC14A CCNG1 PTTG1IP KIT VARS2 RHOBTB3 PPM1D PPP2R2B MKI67 RBP1 TAF9 DUSP6 C6orf62 CTNNA1 PPP2R5C POU4F1 BCL6 E2F1 PPP1R14B ALPP STEAP3 CCNH FOSL1 SP2 MEF2C PTPRR DUSP12 NCOA2 TTF1 DLX4 TOP2A INPP5B EGR3 MCL1 SNX3 PBX2 DUSP7 HAPSTR1 PTPN18 ACTG1 MAD2L1 CDC25C CTCF PITX2 ILKAP RFC3 RAN CD44 HCLS1 DEK PPP1R12A JUP FN1 ZNF235 PPP2R5D POU3F1 PPP2CB INPP5A TCERG1 KLF5 PAK2 STAT6 TFPI2 ZNF37A KLF10 BMAL1 PHF3 STAT3 VEGFA CCND1 CCND2 HOXB5 HDGF ZEB1 CDK18 DUSP4 PSPH CKS2 HEXB PSAP ACP2 PTPN1 MRPL35 RNGTT WEE1 CXCL8 PROX1 PPP1R3C GATA1 SMARCA4 CCND3 PTPN12 CDK5R2 FNBP4 MYC YY1 CDC16 ZNF345 MMP1 CDKN2C CDKN1A ING4 SSNA1 CLDN23 TPX2 TMPRSS4 AKT2 ELF3 PPP1CB RAB11FIP4 NAMPT BAMBI RELA ARRDC4 PPP4R1 PPIA ZNF91 CDC34 HMGCR GATA3 PCNA ESPL1 ATF2 CDC25B ZNF823 CDHR1 ABCA3 NFYC EGF ANXA2 MAP2K1 PPP2R5B GLI3 E2F3 MCM3 EPB41L1 ZNF200 FOXC1 PTPN2 NPTN CENPF TFAP2C ZFP36 TEAD4 PLOD2 CYBRD1 HIVEP1 TFRC LY6E MTF1 UGT1A7 BRF1 MAFG RAB22A CCN2 UBE2A TGM2 DUSP5 RBBP5 SERPINE1 TCF7 CDKN1B ZNF3 GAPDH CCL2 CKAP2

Column: pone.0122946.s006.xlsx-Master_Hollow_Spheres-Gene_Name
Caption: Data set on 2D vs. 3D culture.(XLSX)  Click here for additional data file
Genes (1036): PAK4 SLPI TF USP7 AKT3 SLC37A4 GTF2I SYK PKN2 FPR1 ADORA3 ZNF85 TNFRSF4 NEB TMED10 FADD PEX19 TRIM28 CDC42 SREBF1 PTPRD CCRL2 PPP2R5A NEK3 MAP3K4 EXT1 EGR1 SUPT20H HAPSTR1 CUL1 GAK FOXD1 CCL20 CARD14 PTPRF INPP4B PTPRG SCTR HTR2A ARAF TFAP2B ITIH1 HCRTR2 GPR3 PABPC1 DDIT3 MAP2K5 CAMK4 STK3 KLK5 RAP1A MYT1 INPP5D ZNF22 ADGRE1 VEGFA FOXJ1 EGR3 MSH2 FGFR1 CDC16 FEN1 TFDP1 DYRK4 ING4 CASP8 ZBTB17 CDC27 PPP1R12B PIK3R4 PRKAR2A SEC63 PFDN5 PPP2R5E BRF1 MAGEH1 STK24 GZMA TAF1 NT5E PPP1R7 STAT2 E2F4 ICAM1 RPS6KB2 VIM GANAB TRAF2 PPP3R1 MDM4 PSMB9 STEAP3 PAK1 HHEX PPP1R10 INPP5B PIP4K2B PSMC1 CDC34 KLK3 ADRA1A SELE MTF1 CCL7 P2RY2 CD59 CD33 HIPK3 CXCL3 DUSP2 DUSP7 MMP2 KDR BLMH IRF9 CAMKK2 PTBP1 PRKACG IGLL1 ITGB3 DUSP4 ANOS1 ATF3 PTPN21 FCER2 CSNK2A1 FCER1A MMP3 PRKAA1 PLK2 SMO ITGB1BP1 GRM7 PRKCZ CTDP1 ADCYAP1R1 NFATC1 FASTK MDK ZNF207 IGF1R USP6 CCKBR IKBKB NFE2 PRKCI NFYC CDKN3 NFE2L2 TSN ZAP70 CCL16 MAK PTPRC CIT MAP3K11 ITPK1 TUBA1B ALPL S100A16 SRPK3 FCGR1A CSH1 ZNF41 LGMN ATM PPP3CA PAFAH1B1 ROCK1 LMTK1 MAP3K2 DCLK1 STAT5B GLP1R USP9X CARD9 UBE2J1 CSNK1E MMP1 C1S STC1 TACR2 CASK TESK2 RAB22A BATF AURKB SERPINA6 PTP4A1 EPHB3 CASP7 LHX1 RPS6KA5 ALAS2 PRSS16 NPR2 SURF1 HDGF EIF4A2 CCNG2 LIMK2 IL22RA1 ZNF354A CD44 CCL14 PRKCG PIK3C2A NPTN CARD11 PHKG1 CASP4 EPOR YY1 STAT3 CDKN1B MAPK9 GSK3B MEIS3 LEPR ADAM17 PPP1R12A ROS1 CCL21 STK11 CASP6 LARP4B RPS6KB1 PTPN13 SNX17 PTPRO USP25 MAP4K2 FOSL2 CD5 ACVR1 GRM3 USP18 TAF11 SSBP1 PSMD5 PIK3CD CDK2AP1 PTGIR POU2AF1 ABI2 HNF4A PPFIA1 CALCR CAPN7 NET1 FES PRSS21 PIP5K1A SERPINI1 KLK10 ZMYND8 PTPN1 AKT1 USP12 HIVEP2 GTF2H4 CSF2 TFAP2C ZNF92 HUNK DAPK1 PPM1D CDC25C TFRC MYCN ACP5 SPINT1 CCL19 TAF12 LTA H1-0 SNX3 RBBP5 DTX4 USP24 ZEB1 SERPINF1 KAT6A WEE1 PTGER4 FNBP4 PRKCQ REG4 CDK20 THPO ICAM2 PDGFA PTPN4 SGCB SERPINB2 ZNF823 PCNA BDKRB2 GZMK EPHA7 E2F3 A2M PPP2R5C MYBL2 DUSP8 PRKD1 INSR CRLF1 CGRRF1 NLRP1 RAF1 EVPL BAG4 MARK3 NSD3 HNRNPF CDK2 BCL7A ZNF208 MAPKAPK3 GTF2H3 FGFR2 CCNC GRB10 HYCC1 MAF1 CCL18 TBXA2R STK17B CASR PTPRN FLT1 ILK GRM5 TNF MAPK3 PLOD2 IRAK1 PIP5K1C PTPRU TGFB1I1 PSMC5 PTTG1IP USP29 PSMB8 SMARCA1 HMCES MS4A2 MED27 MYLK CD84 ZNF33A CAMK2B MAPKAPK5 EPHB4 TCEA1 KLK2 TMBIM6 CXCL2 E2F1 SERPINA3 PIK3C2G TNFSF10 TBP CXCR4 SRPK1 CDHR1 USP4 STK16 F3 PTPRZ1 PTPRN2 FPR2 CD4 PRKAB1 AMHR2 NFYB CDK10 CCN2 EPHB6 TNFSF11 NT5C2 UAP1 AGTR1 SERPINA7 TMEM97 POLDIP2 INSIG1 SYNGR2 PMPCB PIK3R3 NKX2-5 TGFBR2 PTEN UCP2 PPM1G HLA-C PRKAR1A CCND3 KRT18 MMP11 USP21 ADD3 IER2 GABPB2 CD79A ADAM28 CHUK KIF11 DRD4 CASP9 RBL2 RPS6KA4 USP8 SSNA1 FUS PPP1R2 UBQLN2 PPP1R1A CD2 SLAMF1 GTF2H1 EPB41L1 KLK8 PLAT CD38 MAP3K14 PPEF1 GATA3 PRKCA MAPK11 CCR5 PTGFR PTPRCAP PTK6 CAPNS1 CSNK1G3 GUCY2C GRK2 CD37 CCL1 EDNRA CDKN1A FRK SNAP91 CCL23 BCKDK DEK PTK2 PCSK6 BIRC5 ITGA4 ACVRL1 SIRPA ENTPD6 PLPP2 TYK2 SMAD1 ADRB3 GZMM ADAM12 HTR1B MAP3K1 IGSF6 S1PR4 AXL CNOT12 CHEK1 TFPI2 GRM8 ETV1 CSNK1D PSME2 TEK UBE2A MAX RORA PRKG2 CDK5 MSX2 SNAI2 CEBPG PHKA2 MMP13 CDC40 CCND1 SRPK2 CDK7 NFKB1 HABP2 ERCC3 MAP3K8 ERBB2 HTRA1 STAT4 TIMP2 GTF2F1 MBTPS2 MAP2K6 LIF ZNF146 PTH2R NAIP CCNG1 RAB11FIP4 EGR2 PDGFRB BRAF PIP5K1B MAPK1 SQSTM1 CD1C CCNA2 PIGC BIRC3 MAPK14 FGF7 SERPINA9 SHOC2 CYTH1 PPP2R3A WHR1 PTPN6 SERPINA2 PRKAR2B E2F5 NTRK1 NQO1 LY6E NAMPT TNFRSF11B MAP2K4 SEPTIN2 IL20RA STK4 MET GZMB SPHK1 DYRK2 SIM2 TNFRSF10B SEMA3A RIPK1 MAPK12 CDK9 MMP10 LRRFIP1 CALM3 GAS1 SRC CNR1 PTP4A3 ZFX TMEM184B PPP1R14B NCOA2 NIBAN3 CCL8 ADRA2C LBR LHCGR CDK6 PTPRJ ABL1 CYBRD1 ZNF235 ALAS1 AVPR1A HSPA4 CDK18 PSAP RND3 HTR2C ARHGEF12 TEC MID1 PRSS12 CASP2 ITGA6 PAX3 ACVR2B CELA3A SPINT2 TCF21 GTF2F2 PPP2R1A LASP1 HOXB5 PRSS2 EIF6 PPP1R3C CAPN6 OXTR MAP2K7 BCR CAP2 GABRP GAPDH PICALM CCL3 BRS3 TRADD CERT1 AARS1 PTPN12 PTPN11 GTF2B JAK1 FLT4 EIF5 CXCR2 EPHB2 THBD YBX1 BDKRB1 DUSP6 ELF3 PRRX1 CCNH CD46 BMP1 PAX5 RUBCNL GATA4 CRADD CCL13 TIMP3 TWF1 BTNL9 RPS6KC1 BCL2 BTK JAK2 IKBKG BNIP2 TNFRSF21 CTSS PPP5C DUSP1 IFNGR1 ID3 KLF10 PDLIM5 COL3A1 APP ALPI PDK1 RIPK2 PTH1R HTRA2 MASP2 MUC3A CCL5 ICAM3 PHKG2 ADAMTS3 VEZF1 PKN1 PCSK2 FYN CSK CDKL1 SMC1A CSNK2B KRT17 PF4 PRSS3 GLI3 TAF9 TIE1 ITGB1 RNPEPL1 PLK1 PTGER3 SERPINB5 ZNF117 GLI1 TWF2 SGK1 EPHB1 CXCL8 CDC42BPA FOXF2 ASIP SCP2 TTF1 ACTN4 ATRAID RYK HSPB1 TMPRSS4 MAFG ZC3H15 SELL PHF3 LIFR PPP1CC PIK3CG CD24 GPR39 TP53 EPHA2 PRKCB BMPR1B CAMK1 NTRK3 MAPK7 RB1 SGK3 VAMP7 CD83 EBNA1BP2 PRKAB2 PPP1CA PRKCH KLF6 LONP1 SERPINA1 PRKACB CSNK1A1 NFKBIA CDK14 PPP3CB ROR2 PAK2 CR2 PPP4R1 TSSK2 FOS RPS4X IRAK2 TYRO3 FCRL1 CKS1B CEACAM6 ZNF200 PCSK7 PPP6C PI3 CDK4 IK CDC37 CISH GRK5 GPER1 C2 ALPG EGF FKBP10 HSF4 ERV3-1 TAF5L ACVR2A PROC SUPT4H1 SERPINB8 PAX8 TCF4 ESM1 GATA2 PSPH F2RL1 C1R CLK2 PRSS8 PIK3C3 CD19 EZH2 CLDN23 MKNK1 ZNF345 CD27 SERPINE2 STAT6 MARK2 MAP4K3 RBM12 NEK2 ACP1 ACP2 EMP1 MEOX1 PPP1R8 APLP2 FLT3 KLK7 BCL10 NCAM1 TMEM181 FAS BMPR2 ITK NPR1 SMARCA4 CD40 CSNK2A2 MMP9 CD80 TUBG1 MAPK8 INPPL1 TGM2 KIT EPHA4 FER SPINK2 CCL15 ADAMTS2 SMAD6 LIMK1 PECAM1 NELFCD GORASP1 CFL1 CALM1 IGHMBP2 F11R SERPING1 FEZ1 USP1 PPP2R2A PTK2B PSMB7 PLAU DDR1 CSTF3 PDK2 BMPR1A CASP1 PTPN9 SOD1 PI4KA CXCL6 ETAA1 SULT1A1 PKM DAPK3 ROR1 VRK2 TESK1 GRK3 EPHA1 FOXC1 ULK1 TRAF1 SMAD4 RPS6KA1 AURKA TK2 PELI1 PPP1R3A TPP1 SEPTIN7 USP13 DUSP11 MAPK10 MTOR DYRK1A USP19 CCL4 SNX8 PHKA1 DUSP3 STK25 APAF1 MCM3 SSTR3 CDKL5 USP22 AQP3 RAD23A TLK2 SEMA4D SMN1 CD7 HLTF LYN CDC25A CTCF CDK8 CYB561 USP15 ACTG1 YWHAB CTSC TFDP2 MAP3K6 SIX1 DYRK3 IER3 CAST MAP4K4 CDK17 CD22 LTK PRKG1 TNFAIP3 STK17A CTSW ELANE PPP2CA GMNN STK11IP RPS6KA6 BUB1B DSP NSF USP20 TXK PTPRM KMT2A MEF2C MBTPS1 MAP2K1 PPP4C SMAD5 PRKDC INPP5A CASP3 PPP3CC RPA1 ZBTB22 MASP1 SQLE TACC1 CDK5R2 CNR2 CREB1 MST1R TMPRSS2 CXCL12 CAPN1 HRH1 IL7R TLK1 MAP4K5 TFE3 NEIL1 VAPA PRKAG1 ROCK2 SOCS2 DUSP5 CASP5 PPFIA2 MAPK4 DPF2 CARD10 BTG1 MERTK CALM2 MITF CBFB RRM2 RNGTT PIK3C2B PTPN7 SEMG1 GPR17 MAPK6 PPP2CB DRD5 CD74 EDNRB POU2F2 PPP2R5B KLK6 HPRT1 KLF1 PTPN22 FNTA SP2 NEBL PPP2R2B HNRNPC ANXA10 GTF2E2 PLPP1 PDK3 SPINK1 PPM1A MAP3K7 CTTN RNPEP DES TCF12 PRKAG3 GRK6 ADRB2 SKAP2 PSMC4 HEXB OPRK1 CAPN2 RFC4 PBX3 C6orf62 CLK3 IFNAR1 CDKN1C GPR22 CDK5R1 NR4A3 ALPP UGT1A7 FN1 RAC1 PDPK1 DAP RCE1 IGSF1 PPIA ZBTB16 DDR2 PRKAG2 GCGR NDRG2 P2RY6 KLF5 EEF1G GAB2 NCSTN PLK4 TNFRSF1A CARD6 REL VIPR1 HPN AURKC BLK IRF8 CDC25B NFATC4 TEAD4 CD99 NMBR

Column: pone.0122946.s009.xlsx-Sort_by_Identifier-HUGO
Caption: Data set on Apoptosis resistance in Capan-1 cells.(XLSX)  Click here for additional data file
Genes (1092): TIMP2 CBFB CDK16 PXN PTPN6 CDK4 PRKAR1A PTPRO GPR17 CNTN4 MID1 GANAB EDNRB S100A12 MYC F2RL1 ADRB3 RND3 PHKA2 TNK1 TCF12 SDC1 ILKAP ADAMTS3 C6orf62 AFDN MMP2 HSF2 CAMK2B DUSP5 ESM1 RBP1 PPP1R3C CDH1 PSMC6 RAB11FIP4 S1PR4 CAMKK2 VARS2 CCNH NEK2 MAK SERPINB8 ADAM12 PPP2CA ZNF208 TNC BMP1 GTF2H3 SIX1 CAMK1 TEK CASP6 SEPTIN7 AVPR1A S100A9 IL6 USP7 ZNF92 NAIP CDKL5 P2RY14 PSME2 SNX3 KLK5 ULK2 MAD2L1 ATM COL6A3 CAV3 PRKAG1 CYBRD1 CDK7 GZMB PHKG1 CNN1 DRD4 ADAMTS1 PPP3CC JUN JUNB PTK6 LRRFIP1 MADCAM1 PDK2 PRSS21 HSPB1 PIP5K1B CRABP1 ABI2 FURIN SMAD1 ITGB1 ARAF DAPK3 PLOD2 SNAI2 C1R USP25 MBTPS1 PTGFR MASP2 SSTR3 STAT3 FOSL1 ZNF200 NFE2L1 CLU PPP1CA HNF1A DUSP2 GTF2B MMP3 MAP3K7 PIK3CD TCF3 PTPN4 SERPINB2 CAST SDC4 IFRD2 PTGER1 BMPR1B CCNL1 CDK8 MAPK8 CALM3 PAX8 JUP FPR2 PPP1CC CCN1 ELK3 PPM1G RPS6KC1 MON1B CTSE GPR19 PPFIA1 CASP7 INSR PHKG2 ACP1 LONP1 DLX4 BRF1 BRAF YES1 AQP3 CAPN2 ZNF37A PSMB7 ADORA2B CDX1 CEBPG FOXD1 FES CASP8 ADORA3 PLPP3 SPHK1 ADCYAP1R1 DUSP4 PPP1R14B PRKDC MYO9A CTNNA2 FCGR2B CLDN4 CREB1 WEE1 PTPRG LBR PSMC5 CXCR5 HNF1B FOSL2 IER3 GTF2E2 LARP4B PIK3C2G MAP3K4 SP1 CHEK1 CD44 EGR3 CHUK PDPK1 PTPN7 CLDN1 PTGS2 PIK3R3 SH3BP1 COL3A1 E2F4 INPP5B RB1 ITGB4 CTSC ADD3 BMPR1A CXCR2 PTK7 DRD2 EGR1 MAP3K6 KLF1 ZBTB17 FPR1 OXTR ACVRL1 CDK5 SERPINA6 DUSP1 PLPP2 MED27 PRKAB1 IRAK1 ACP3 DYRK4 DES EIF1 SUPT4H1 PTPN13 PIP5K1C SREBF1 PRKAG2 DTNA PTGER2 MAP2K6 RPS6KA1 MAP2K4 IKBKG ADRA1B PMEPA1 PRKCQ GRM3 MAPK4 NECTIN3 GCGR TWF2 ASNS PTGER3 LY6E ADAM28 DSG2 ACTN4 TCERG1 CDKN1C ARL6IP1 ALPI RNPEP PCSK2 RPS6KA4 PRKG1 TFPI2 E2F3 HMCES GPR3 GJA1 FOS ABL1 GLI3 SSTR2 TOP2A FNBP4 PPFIA2 CDC34 PLAT ICAM2 ZC3H15 ADGRE1 TSN MAPKAPK3 FLI1 CKS2 CALM2 HMGN2 RBM12 CDK9 TCEA1 MAFG EDNRA ADRA2C CCRL2 HCAR3 APLP2 MMP14 PPP6C HCLS1 ACP2 HAPSTR1 GRK4 STK38 ITGA5 ADAM15 PROX1 ADORA1 MAPK3 CDK5R1 RHOBTB3 FOSB PRKG2 CHEK2 SERPINA7 EIF2AK2 STEAP3 ALPG CEACAM6 MPPED1 PTPRD MPZ TWF1 PPP2CB RBL2 GSK3B PPP2R1A ITGA7 CDC25C PTK2B CAPN1 CCR10 NCAM1 CHRM1 VMP1 OCLN HIVEP2 CRHR1 USP22 REG4 HMGCR FOXG1 ERBB2 JAK2 CDC37 CCND3 EPB41L1 TLX1 ADRA2A FOXF2 PHF3 CDK18 NPHP1 DSC2 SERPINA1 KPNA2 DUSP3 RAP1B ITGA2 BTK GATA4 VAPA USP21 GJA4 BAMBI PRKAG3 EPHA7 ROS1 TTF1 NR4A3 PRKAB2 AKT3 THBS2 PSMB8 GCH1 TFDP1 FUT7 ENPP2 CNOT12 RPS4X MST1R PEX19 ZNF3 GUCY2C CCNG1 FGR PTPRK ZEB1 GRM7 HHEX UGT1A7 SELL CMKLR2 LEF1 ITK MKNK1 PRSS16 SMAD4 CAPNS1 GPR4 PCSK6 ANXA5 SERPINC1 THBS1 USP13 PTK2 TGM2 CCNE1 EVPL GTF2I ZNF345 PDLIM5 HSPA4 MMP13 POU5F1 MMP9 STK11IP ARRDC4 GRK5 SPIB YWHAB GRM8 IGFBP1 PTPA SPINT2 TBXA2R G6PC1 CTNNB1 HLTF PPP2R3A CDKN3 ZNF85 NTSR1 CDH3 MSH2 RFC3 CXCR4 PTPRZ1 CXCL2 CGN CTCF CLK1 LCP1 CDH2 MAP4K3 TGFB1I1 BUB1B ZNF235 PIK3C3 HOXD3 MYBL2 GRK2 ARHGEF12 CSNK2B MAP3K8 THBD CDK17 KDR NAMPT BATF TCF21 NR2E1 ZNF140 PPARG ID3 TXK PRSS12 ATF1 SGK3 CYTH1 RYK PAK3 MAPK10 DDR1 AARS1 OGFRL1 PRKX FRK GTF2F2 PSMC4 PRSS3 ATF2 MAPK11 AURKB EXOC3 NFE2 EDN1 CDK14 CLDN5 INPP5A PBX1 LYN SP2 ACP5 EXOC4 ADAM9 EIF6 SNX17 ALDH7A1 NSF PPP2R5E NHLH1 PITPNM2 MYO10 PPP1R10 ZNF354A CTSS CNTN6 NFYA UBE2A PSMC2 SERINC2 PTPN2 MAF KAT6A LAMC1 PAK1 HEXB RBBP4 GPR37 TEC RNF2 VCAM1 MITF KLF10 MARK3 STK17A PTPRA EPHB4 TGFBR3 PPP1R2 ITIH1 CLDN10 GPR183 HCRTR2 FOXC1 KRT17 MTF1 PTP4A1 PRKAR2B PRKACA CDK6 GATA6 TESK2 FANCL FBP1 LTK NELFCD SERPIND1 MYNN KLK8 KLK7 BCKDK TAF11 SMARCA4 AKT1 ROR1 CDC27 CDC42BPA STAT6 POU2F2 SEPTIN5 PTGER4 CLK3 SKAP2 MAPK14 PITX2 TSSK2 CAMK4 BACE1 PTPRR GZMA BDKRB2 DUSP9 HOXC11 DDIT3 MRE11 CTNND2 ATF3 CDC16 PPP1R1A FOXJ1 VEGFA RAD23A EPHB1 CTSW SMAD5 TJP3 SMN1 PIK3C2B POU4F1 PMPCB PPEF1 INPPL1 GJB5 POLDIP2 CASR CLDN23 LMTK2 CDK5R2 IDI1 KLK10 SRC RIPK1 FLT4 PTH1R PAX5 AKT2 PDGFRA PPP2R5A ASIP PBX2 ALDH1B1 CASP5 DYRK1B MAPK9 USP15 CCR7 MAP4K4 GZMK KRT19 PSPH SEMA3F ZNF823 GATA1 NCSTN ATP5MC1 PRRX1 MAX PRKCI TAF10 EGR2 KRT18 DUSP12 MYL9 STC1 F11R GRB10 CDHR1 RORA S100A16 IRAK2 SEC63 AGTR1 HTR2C CDC42 SYK PTGIR NMBR FBN1 USP19 ACVR2B PRKCH FADS2 PPP2R5D TIMP3 SMO CLDN9 ITGA6 LIMK1 PRKCZ TACR2 PCNA RAC2 PTPRN2 BACE2 CSNK1D GZMM PI3 IFI16 PTEN MRPS9 GJB3 ZNF184 MMP10 PPP1R8 GJB1 CLDN15 HOXB5 TPX2 NFX1 RPA1 NEK3 PTPRU RRM1 SYMPK CDKN1B NR4A2 CKS1B CDC25A USP24 SERPING1 PPP2R5B S100A8 MAPK6 ETS2 MDM4 DCLK1 EPHA4 PHKA1 PTH2R CAV1 DSG3 SGK1 SERPINF1 CCNA2 SLC37A4 SERPINE2 ZNF138 MEF2C PLK3 SDC2 TAF5L USP1 PTPRN HOXA1 INPP1 CDC14B NUSAP1 CDK2 SERPINE1 MAPK12 SMC1A GTF2F1 CSNK2A1 RPL5 NET1 TMEM184B CYB561 PTPN9 ITGA4 PLK2 GPR22 STK38L ELANE ROCK1 NECTIN1 SGCB KLK6 SRPK2 ANXA10 NT5E CCNC INPP5D PIK3C2A UBTF CGRRF1 MAP2K1 BDKRB1 MC1R TFRC FGFR2 RPS6KB2 AXL GABRP GTF2H1 FLT3 GATA3 EPHA2 GSK3A RAB22A TF TAF9 PTPN18 MKI67 APP SOD1 USP29 TLK2 SERPINI1 TCF7 STK3 HTR1B CTSO TRIM28 CTSG P2RY1 MSX1 USP12 CLDN8 VIM PRKACB ZFP36 PIK3R4 CDK10 INSIG1 PPP3CA CSNK1A1 CXCL12 SRPK3 YY1 HIVEP1 LASP1 NCOA2 PTPRM USP9X ZNF91 PTPN11 RIPK2 CENPF STK17B ITGB2 PTPN23 TPP1 CNR1 DEK ATF4 PRKD1 THBS3 PTPRJ TMPRSS4 ROCK2 CDKN1A LGALS2 DDR2 PTPRE CCNB1 BMAL1 PLPP1 CLDN2 DTX4 ZNF117 ADRA1D ATF7 NPTN PPP1R3A PIP5K1A RAF1 HNF4A NPR2 USP18 UBE2H TJP2 CCKBR MMP1 CD68 RPS6KB1 GAK SPINK2 RPS6KA5 NFYB BCL6 INPP4B AMHR2 SQLE GAS1 FN1 MBTPS2 CASP2 TFE3 ANXA2 TYRO3 USP6 HTRA1 IRF9 FER PTPN1 PPP5C LIMK2 ACVR1 MAP3K14 TYK2 CASP9 PTPN14 MAPK7 POU3F1 EMP1 BRCA1 PAK2 KIT ZNF41 RFC4 CSNK1E EPHA1 BMPR2 COL4A4 HABP2 RBBP5 ALPP FYN MRPL35 CTNND1 ANKS1B HOXA4 MAP3K1 TCF4 ETV1 TNFRSF10B SENP6 PPP2R2B GATA2 CCND2 LGALS3 TLK1 ABCA3 DUSP6 GEM CLDN6 ADRB2 ING4 KLK2 E2F1 CSNK1G3 SPINK1 ZNF226 CDK20 DYRK1A IKBKB ZNF141 EPHB3 PLAU NEBL CCNG2 TBP MLST8 CD72 PPP2R5C PPP3CB ITGA3 AZU1 CDC14A CNTN1 EPHB2 HNRNPF PTPRC MAP3K2 PDK3 PTPRS DPF2 PECAM1 CAPN6 LHCGR ADAM10 TEAD4 POU2F1 PPFIA3 ZNF146 CLDN16 ACTA1 ITIH2 ITPK1 FEN1 MTOR IL1B C2 PRKAR1B LGMN P2RY2 NDRG2 KLF6 CAPN7 PRKCA NFYC ADORA2A KLF5 POU2AF1 PRKAA1 TMED10 TFAP2C RRM2 TFDP2 SF1 BLMH ACP6 FASTK MERTK ENC1 PRKCG SSNA1 MAP3K11 CDKN2C ERV3-1 PRSS8 ZRANB1 MUC3A SERPINA2 EPHB6 MYLK SIM2 CALM1 RAC1 CKAP2 FGF7 CTDP1 MYT1 TP53 WHR1 OPRK1 ADAM17 CLK2 SEPTIN2 STAT5B STK4 RPS6KA6 CALCR PPP4C EIF4A2 STAT4 KLK3 CTNNA1 DUSP8 CUL1 PRKAR2A RNPEPL1 ERCC3 ITGB5 ZMYND8 STK25 GPER1 NFATC1 AURKC ZBTB22 ELF3 DNAJB9 PPP1R7 DYRK3 CCL2 NR5A2 A2M CCN2 PSG9 H2AC18 CASP1 CXCL8 STAT2 TNFAIP3 CDH4 IMPA1 PDK1 STK24 CTSL PLK1 CDC25B GRK6 MAP2K3 PPP4R1 DYRK2 MAF1 STK16 MAP4K5 PTP4A2 DUSP11 USP20 ESPL1 C1S SLPI PTP4A3 TJP1 PLK4 SPINT1 CAV2 SNRK CLDN7 ZAP70 SELE AURKA CCND1 ITGB3 F3 SCTR CIT PICALM PRKACG CASP3 TRIO RNGTT PTPN12 PPP1R12B PTTG1IP NTRK3 ZNF33A PPM1D PBX3 PKN2 ZFX PIK3CG CSK FKBP10 PPP1R12A PIGC PPP2R2A FLT1 ACVR2A RELA PPP1CB PROC TMEM181 ANOS1 DAPK1 SERPINB3 ULK1 TACC1 THBS4 SEMG1 TAF4 ZNF136 UAP1 ENG HPN MYCN RAN ITGA1
